Source: Rummagene, which extracts columns of genes from supplementary tables. Genes are given as human symbols even where the study used another organism, and not in the table's order.

Genes (167): ITM2C, GC, SERF2, C1orf122, VKORC1, TUBB, RAB3D, SEC61B, HSPA5, TOP2A, SEC11C, FKBP2, SEZ6L2, SLC25A3, RPS4X, SST, RPS29, CKS1B, PRKCSH, CRELD2, TENT5A, PTPRN, TMEM176A, GPX2, DNAJB11, FUOM, NME1-NME2, RPS2, CD200, HINT1, TMBIM4, RPS20, REXO2, SSR4, HSP90B1, SARAF, RPL15, DAD1, SELENOM, NDUFC2, OSTC, RPSA, SMC4, SPCS2, SPCS1, MKI67, UFM1, PRDX4, CKB, CYCS, CENPF, COPZ2, NTRK2, GNAS, FKBP11, EIF5A, RPLP1, RPS18, SCG2, RPL12, CMAS, JTB, GAPDH, PDYN, PDIA3, SERP1, KDELR1, IAPP, NPDC1, SRP9, KCNK16, TRAM1, PCSK2, CHGB, SDF4, RNASEH2C, HMGB2, EDEM2, PAK3, CLTRN, DYNLL1, LMAN1, NUCB2, TMEM160, UQCRQ, ISG20, TTR, P4HB, EEF1B2, RPL32, SELENOS, RPS5, RPL41, NDUFS2, SWI5, RPS27L, MDH1, NDUFA1, TMED10, CST3, RBM3, RRBP1, SDF2L1, ATP5MC1, TXN, DAPL1, FUT1, RPLP0, NDUFB11, HM13, DNAJC3, CLPTM1L, NUPR1, MANF, MLEC, DDOST, SLC35B1, RPL13, PROM1, PCSK1, SPC24, COXFA4, PAM, SELENOF, YIF1B, PDE10A, CNPY2, PDIA6, TMED3, RPL6, NENF, IFT20, UBR4, HDLBP, UBE2S, UBE2C, RPS9, SRPRA, TSSC4, PPIB, RABAC1, KRTCAP2, EEF1G, ATP5MC2, DERL3, DPM3, RPL18, COPE, NME1, GNG12, ERP29, STMN1, SSR2, REEP5, SCG3, H2AZ1, OS9, CALR, CPE, TSPAN13, SPC25, RPL36A, RPS11, ERLEC1, RPN1, RPN2, SCG5
Column: mmc4.xlsx-Table_S4_GSEA_Total_Beta_Up-Unnamed_1

Paper: PMC11914824
